Paper: PMC12663470
Source: Rummagene, which extracts columns of genes from supplementary tables. Genes are given as human symbols even where the study used another organism, and not in the table's order.

Column: 41467_2025_65818_MOESM3_ESM.xlsx-Data_S2-Data_S2_Significant_permutation_rQTLs
Genes (1333): NAXE, HPCA, DNPH1, GPC5, ATP11B, ABHD6, NME7, SPRYD4, GMIP, ABCB8, CAVIN3, PNKP, TBCA, MTHFD1, PAF1, HSPA4, ADPRH, EPB41L1, SPATA7, PPP3CB, SSH2, GSTM3, FAS, GSDME, SHMT1, CRYZ, RASGRP3, MRPS27, ITGA6, CCDC122, COMMD4, CDK9, COQ3, WASHC5, STAT2, SARS2, H6PD, STK16, PPFIBP2, YEATS4, CMTR1, PCDHB9, RAPGEF5, PPIL3, RRM2B, HSCB, PCDHA10, C4A, CANT1, CDC16, LCLAT1, RAB22A, PDCL3, ATAD3C, RPRD1A, GCFC2, ATIC, CNTLN, MTUS1, SPEF2, HPCAL4, PMM2, NUP107, SHC2, SLC4A8, TP53I3, BBS2, LSM6, BNIP3, ADAM17, TMTC1, TTL, SGSH, WDR7, TIMM21, TSPYL4, B3GLCT, TRAPPC12, CORO6, SAXO6, ERAL1, MCMBP, RPL10A, RIT2, GALM, PPA2, DDX60, FAHD1, SUN1, KIF16B, POLR2G, SIRPB1, NCOR2, NMD3, HLCS, PCCB, TIPE3, GSTZ1, MFAP1, ERCC6L2, AEBP1, GOPC, CAPN7, TMEM11, KIN, NT5DC2, CCHCR1, GLCE, TUBB2A, MRPS7, UMPS, NRBP1, GUK1, TFAM, LRP4, TES, NMRAL1, ANKH, GFER, TTC13, TULP3, ABCC8, BHMT, NT5E, PXK, SPATA20, ACOT2, COX6B1, RPS27A, TRIM47, ATP5PO, PDIA2, MRPL21, ZDHHC20, TSPYL5, DLD, FARP2, MRE11, ELP1, COQ7, MAPKBP1, COQ9, NAGA, LDAH, TBC1D8, IL18R1, COX11, TSPAN14, CPAP, CLIP2, STEAP2, MFF, SLC30A9, CHID1, TTC39B, TATDN3, COG4, MRPL39, ANKRD65, PFKL, OCIAD1, DHRS1, IFT27, ETAA1, TTC38, INTS4, PPFIBP1, PGM2, BZW1, NEDD4L, DYNC2H1, AGMAT, THEM6, PDZRN3, IFNAR1, EIF2AK4, LNPK, TEX2, ECI1, RLBP1, PELP1, SLC6A12, PTPRE, AK3, TSTD1, GALNT18, ADAM9, SRCAP, DBNL, PPP3CC, DDX17, SLC12A2, EYS, ABCC9, PRMT7, IAH1, SRP9, RRM1, KAT2B, CRYBG3, NUDT2, ANXA6, HIBCH, PLSCR4, LACTB, SNX10, SLC7A8, AP5B1, DUS2, PPP1R14B, KCTD21, ASL, PSMG1, PRODH, MICA, SV2C, PARVA, ERAP2, KIAA1755, ARMC10, PCDHGA6, ANKRD50, PNMA2, TCP11L1, GON4L, DOCK7, MFGE8, SIDT1, ALDH5A1, GATD3, STMN4, ASRGL1, FASTKD5, MRTFA, C5, TXNRD2, GFUS, RRP15, NQO2, SPOUT1, HDDC2, RSAD1, EMC1, SLC25A24, FN3K, ACTR5, ANXA11, GIMAP1, OSTF1, EFR3A, PEPD, AKR1C1, LRPAP1, HEBP1, CNTNAP3B, HHIPL1, SYNM, DNAH5, FTL, MCF2L, PIGH, CHPF2, GKAP1, ACOT4, PICK1, ARHGAP1, PIK3CD, GNG11, HADHB, BTN3A2, CSPP1, VPS13D, USP13, DIPK1A, ADH5, DDX27, GAB2, PTGR1, INPP5B, ARL6IP5, PIEZO1, NOMO3, SFXN3, MRS2, VPS39, VWA7, SLC15A2, WDSUB1, LAP3, SULT1A1, SRR, ITGAV, CBR3, PLIN3, MRPL23, TRIM65, H1-3, MIS18BP1, KLHL9, MIB2, LRRC40, NBR1, TTLL1, TDP2, RAB28, ACSL6, CTSB, APOL2, IFIT5, CPVL, NUP205, SCCPDH, SCP2, P4HTM, NDUFB2, CHD1L, MSH3, PTPN12, HMGCLL1, CKB, CPLX1, RMDN2, NAXD, SFI1, SLC27A1, SMYD4, RANBP1, HLA-B, COPA, TRPV2, ADIRF, COMMD7, TXNDC12, SCN9A, SLC25A27, AKAP13, WWP2, SLC12A1, WDR18, VPS53, RMND5A, CFAP418, MAP7D1, RMDN3, ENPP6, NIT2, CYBRD1, FHIP1B, POT1, PLXND1, DDO, APBB2, RPL8, TRMT61B, RUSF1, CNN2, SIRPA, TEFM, COQ5, EXT2, FBLL1, MRPL37, CPNE1, PSPH, SLFN5, TAP2, CSMD3, CCDC170, RPS2, CRLF3, PLGRKT, TPT1, CYP4F3, PPA1, NDUFAF5, MRI1, PCDHB12, CIB1, NEK4, ITGB2, TTLL12, QPRT, GUF1, WASHC4, OLFM2, MAGEF1, RSU1, PTPN14, WWOX, PYGB, NUP42, ANKRD26, DNAAF9, KIAA0930, INTS1, DIDO1, ASAP3, TIA1, PMS2, KBTBD3, DGKE, PIGQ, BTN2A1, DYNC2I1, TRPC4AP, ERO1B, SHF, ALG5, LGALS8, TEDC2, ARRB1, SLC25A16, VIPAS39, ARSB, MGLL, RTN4RL2, SNUPN, ADHFE1, TANK, SPAG7, BZW2, SLC12A5, KRR1, CACHD1, TUBGCP4, CYP4V2, SCG3, CD38, NUP85, EIF2B2, VAMP3, NCAPG2, HNRNPA3, RAB3D, COL5A2, GLT8D1, HLA-DRB1, ATP9A, HNRNPAB, QTGAL, IFT122, EPHB2, ANKRD27, GNB1L, RAB37, SDHA, BORCS5, CEP126, SSTR2, CTSH, PYROXD1, NDUFA2, MCM4, RPL27A, DNAJA4, PPM1K, PCP4L1, EPB41L2, TTC19, DHTKD1, G3BP1, EPHA3, SCRG1, VASN, TBC1D9B, MAPK12, C15orf40, PISD, LARP7, MYOF, SORD, PAAF1, ABCA7, FCHO1, ELP3, EXOC6, PIGS, LUZP1, NEK1, MUL1, MMAB, ELAC2, INO80, SLC2A11, ERCC2, TRPM3, ATP6V1E2, ROS1, CCS, ALDH2, WIPI1, GALNS, COL6A1, GTPBP3, UQCC1, SND1, CCDC146, RAB11FIP5, TFB1M, VARS2, AP3B1, FAM114A2, GPRC5B, SLC2A5, RIF1, RRP12, MCEE, TYMP, GPNMB, NUB1, MTMR6, CPM, KBTBD2, MADD, HPF1, HELB, LLGL1, POGLUT3, BMS1, SCAPER, NUP43, TARS1, ANKMY2, SHISA4, YJU2, L3HYPDH, RPS14, ADCK1, RASA2, COL16A1, GRAMD1A, DNAH9, HBS1L, RIDA, PLA2G4C, DPYSL4, LMF1, GFRA1, COA6, MRPL35, VPS28, CEP63, DHRS4, EXOSC1, STAT5B, AASDH, SUB1, GSDMD, STK10, FAM171A1, TIMM10, SPATS2L, YTHDC2, MISO1, RTF2, NDUFAF1, PGP, IVD, SMYD3, SH3GL1, CSPG5, ARIH2, SAMHD1, PCDHA7, ADK, EOGT, SCAI, POMGNT2, RPA2, WNT7A, EXOC4, DENND10, KYAT3, PNPO, NUDT14, SEPTIN9, RALB, MMAA, ATP1A4, CACNB3, NASP, LIMK1, CD151, OBSCN, PCDHA9, PDE1C, NT5C1A, WDR91, BNIP1, CNNM2, BCHE, SLC33A1, RETSAT, QRSL1, EIF2A, ABHD14B, NDUFS4, HMGCL, PRAM1, FAM234B, NDUFA3, IRGQ, LRRC45, NOL6, OTUD7A, IFT74, CD59, DHODH, CENPE, BLTP1, SLC6A7, AK5, POLR2E, GPX4, CCDC28A, FOXRED1, DBF4B, FAM221A, RPL9, PCDHGB7, GNL3, PDHB, RINT1, RAB3B, ELP2, NIPSNAP1, SCFD1, WFS1, LAMA2, FCSK, KCNAB1, RASA1, NAT10, ALDH3A2, OSGEP, SPTLC1, NDUFA10, HAGH, EI24, GRID2, SNRPD2, SPINDOC, PDLIM4, COX7A2L, BRK1, SLC35F6, CHCHD2, CBR1, QSOX1, CSGALNACT1, TESC, NIPSNAP2, RB1, CFDP1, NDUFS5, KIFBP, ITGA2, CPSF1, CCDC127, SCAP, SLC25A32, WASHC3, DARS2, ST13, NIPSNAP3A, MLF1, GANAB, MRPL43, PSAT1, NOC4L, FBLN7, ARL1, TYW5, KIF21B, ADA2, ABCA9, CYB5R3, PCDHA8, ZNF208, HHATL, PGM2L1, GRWD1, NIT1, ELAPOR1, ZDHHC5, SYN3, CCT6B, HLA-DPB1, STAT6, ANO3, PTGR3, LYNX1, FEZ2, ZMAT2, ECI2, RPAIN, IDH3A, LIAS, MAP1S, ARHGAP29, ARHGAP22, SCAMP2, PLPP3, LHPP, CAV1, PFAS, YARS2, SDCCAG8, HYI, GSTM1, MTARC2, CAB39L, RPAP1, SARDH, LAMC3, FTSJ3, YWHAG, TMEM165, RPL14, NFX1, COPE, MYT1L, LEMD2, MPZ, POLR1A, ZMPSTE24, MAGI3, HSDL1, LPCAT2, SPARCL1, RYR1, NUP54, MCM3AP, MAN2B1, PEF1, LRRC8B, EPB41L5, TPD52L1, HSD17B12, RNPEP, MRPL11, COA1, PSMC3IP, KCTD7, SENP2, MINDY1, GSKIP, MAP1LC3A, PLXNA4, DGKQ, DTNA, GAA, MKRN1, RNMT, CCDC9, NPC1, FN3KRP, IQCB1, RAP1GAP2, TAMM41, CALU, FDXR, RARS1, APIP, DHRS7, C1GALT1, CRABP1, CIAPIN1, PCNT, PTPN13, FLT3, CFAP251, GFM2, EDRF1, TPM2, AGL, PTPRN2, PLCXD3, DRC9, POLI, AFG2A, TUBA1C, SUPV3L1, SUMF2, CARHSP1, MRPS12, SPATA2L, SDCBP, GBA2, PPP4C, ABCA8, UBE2Z, AIF1L, WDR36, CCDC66, ANXA5, EFHD1, RAPGEFL1, TRAPPC4, NADK2, STARD5, AKAP8, SERINC5, CLTCL1, UBE2H, CCDC57, NARS2, WDR33, F5, LRRC8C, GFPT1, TPST1, TRIM25, EPHX2, GDA, ADAM15, RMND1, PRKG1, ATG2B, SURF1, SRSF6, TMEM245, PLXNA2, COMMD5, TAB1, PCCA, EIF2B3, ZFHX3, NUP88, GCDH, H1-2, BSN, IDUA, ING5, PRMT9, YWHAB, KRI1, PSMB1, NDUFS2, CD82, RPS11, TENM4, APOBR, ANKEF1, PTPRK, BKGD, TBC1D31, PTPA, YIPF5, VWA8, DISP2, MRPL40, NTPCR, TECPR2, MRPL51, MRPS33, SNX16, JAM2, ADCK5, GALK2, HCLS1, PGAM2, LYRM4, UCHL1, HSD17B11, PRUNE1, AGBL3, BAIAP3, EIF2AK1, PIK3C2B, ACADM, ACADS, ORMDL3, LAMP1, CISD2, RCHY1, DNAJA3, HDGFL2, MAN2C1, TIPRL, PRCC, LONP1, MAPDA, MANBA, SEPTIN2, ACAP2, ENDOG, CROCC, LIN7C, CTSF, LYRM9, CLYBL, SEC23B, FAM184A, MSMO1, ADNP2, FOXRED2, PLCD3, ANP32A, CCT3, SCIN, DRG1, TMEM200C, PFDN4, HEBP2, REEP6, PTER, CDC42BPA, TST, TTC5, H1-0, NLRP2, CTSC, MCUR1, TMEM186, EPHX1, PRPSAP2, ESYT2, EFCAB7, D2HGDH, DDRGK1, RAMAC, SDHC, FAIM, MYO6, RFT1, LAMC1, ATP5F1E, RPS23, SNX7, WIPF1, LIN7B, MYORG, PCDHGB2, CRAT, SORCS1, SPG7, RPS12, GATB, IQSEC3, CCDC134, NAE1, CLPP, GPD1L, THYN1, UBAP2, BABAM2, ENTPD2, ALG1, FBXO38, MRPL54, CHORDC1, SNRPN, RECQL, ACSF3, CAPG, DIP2A, FPGT, MICU3, CPNE3, CHADL, DDT, MVK, BLVRA, EARS2, TIMM13, TSPAN15, JMY, MFN2, HAPLN1, GRM4, MRPL48, SLC41A1, TMEM63A, OSTM1, MAPK3, ENPP2, COL15A1, SDK1, PRKN, IPO8, RNASEL, SEC23IP, DMAC2L, CNOT3, SF3B2, TUBGCP2, OGN, LRPPRC, MARCKSL1, DYNC1I2, PDXDC1, CDH13, BDH1, CCDC171, DPYSL5, RNF141, PTGR2, FECH, DCAF7, MTCH2, ARHGEF28, CGREF1, PNPT1, CSDC2, LGI3, HLA-A, PSMC3, BMPR2, LARS2, SH3GL2, CZIB, CCDC92, NCOA7, ART3, BSPRY, ACOX3, DENND1A, MPI, FOLH1, PNP, SNRK, GSTM5, NYAP2, SLIT2, PANK1, MAN1B1, GSTM4, SRP14, ME1, MRPL32, CANX, SRD5A3, ELOVL5, TMEM70, LACTB2, SNX19, CFL2, ACAA1, ACOT11, PLEKHA2, LSS, PPP1R7, HPR, ARHGAP25, FGL2, FCHSD2, TBCD, PCDHGC3, LSM7, ANKRD36C, PTPN23, WDR41, CTSD, PDF, LRRK2, POLR1E, FARSB, DNAJC27, MED30, ARSA, ASPA, ERAP1, BCL2L13, SOD3, ASAH1, SERAC1, GALNT7, DSP, ANO4, BPHL, CTBP1, PRKCD, AMPD3, MAT2A, PAK5, MCCC1, CADM2, GALC, SQSTM1, PAWR, STX6, SNX14, LYSMD2, LRRC8A, SH3PXD2B, GTF2F1, TTC27, NACA, EFEMP1, MTPN, ENGASE, ENTPD3, RASA3, NSUN6, CLGN, ME2, RNH1, SCRN3, ABCC1, VPS36, ALDH16A1, COA7, PAK4, ADCY3, SLC27A6, CD109, TRIP11, STAM2, SCRN2, MON1B, DGKD, THNSL2, PYROXD2, HLTF, KYAT1, BMPER, RPL13, CAT, NPRL3, FHIT, ACY3, SDHAF4, SH3BGRL2, TSFM, CASP7, RNASET2, MED17, LSG1, SNX32, NAAA, ACTR3C, MRPL28, ACOT1, PSMD2, IPCEF1, S100A1, NOP56, PLOD1, NFU1, IRAG2, AK4, AKR1C2, LYPLAL1, CDK18, PRMT3, TRIP4, KDM6B, RRN3, CARNS1, PRRT2, STX4, SRA1, GLS, MRPL18, TOM1L2, RPL11, SERGEF, NMT2, ADI1, EXOG, MRPL1, CDC23, TMED5, NISCH, ADSL, AMACR, ATL3, DNAAF5, HLA-C, GSTP1, DCTN4, ITSN2, ODR4, NME1, KHK, INA, AGRN, SUSD5, KHNYN, GSTM2, SEMA6A, HMGN4, MICAL1, CYBC1, NCDN, MYO15A, NELFB, MCCC2, SPIRE2, SLC27A2, VPS35L, SCN7A, ACYP1, PLS1, INCENP, MBLAC1, PACS1, PSRC1, AQR, PCDHB8, ITIH2, CCDC25, ALDH9A1, CA4, MSH2, MCM6, NDUFAB1, IRAG1, ISCU, UGGT2, S100A13, DENND3, PBLD, METTL14, PITRM1, NSUN4, CFAP57, FAH, NUDT12, LRRC41, RFC3, SLC20A2, EGFR, EPDR1, SMARCA5, FUCA2, NUP210, GPRIN3, PGS1, PPIA, TBCK, SLC14A1, TRAPPC2L, ADARB2, UROS, PKP1, GOSR2, METTL26, TDRKH, ALOX5, NRIP2, EXOC3, VPS41, AGT, FIBP, MMUT, HDHD3, PURB, POGLUT1, PRPF18, TNXB, DECR1, PLCH1, PLD1, RMC1, ABCA5, S100B, MYOM2, PIBF1, ATP2A3, ETFA, MCAT, ENPP4, BBS9, FAM114A1, PANX1, JPT2, CHCHD6, IRF3, KIAA0319, RCBTB1, NKIRAS1, MKNK1, ECH1, FAM167A, IGFBP7, ATP5F1C, HIBADH, PNPLA7, KLHDC9, DDX20, CERS5, FREM2, CLCC1, PPOX, GGH, VAV3, PLAAT3, SESTD1, NFRKB, PDE4C, ARHGEF10, RIPK2, MBD4, RMDN1, BBS7, RAB3IL1, CNTN2, TBC1D4, PTCD3, SELENBP1, ERMP1, TACO1, TTN, GOLM1, FAHD2A, PNMA8B, NDUFV3, C19orf53, CYB5R2, EPG5, NALCN, NAPRT, KPNA5, MICU1, JMJD1C, PPFIA2, MRPL27, GLDN, DPH1, ASNS, CCT2, PSMF1, GGPS1, FKBP9, CADPS, MPP7, BCAT1, ALAD, PEAK1, GOT2, HMBS

Column: 41467_2025_65818_MOESM3_ESM.xlsx-Data_S7-Unnamed_2; 41467_2025_65818_MOESM3_ESM.xlsx-Data_S7-Unnamed_3
Genes (33): DNAAF5, SF3B1, CHST1, DOC2A, ADD3, UGGT2, DNAJC3, PCDHB8, CZIB, CCDC117, KCNN3, GOSR1, PPTC7, DNPH1, RASA3, PPIP5K1, MAN2A1, PPP3R1, OSBPL2, GIT2, PCDHA12, P2RX7, TMEM245, MANBA, GATAD2A, ALMS1, XPNPEP3, PCDHA10, PPP3CC, IGLON5, STK4, VKORC1L1, FAM120B

Column: 41467_2025_65818_MOESM3_ESM.xlsx-Data_S8-Unnamed_2; 41467_2025_65818_MOESM3_ESM.xlsx-Data_S8-Unnamed_3
Genes (11): GOSR1, CUL9, PPIP5K1, GATAD2A, BBS2, VKORC1L1, JAKMIP2, FAM120B, PACS1, ALMS1, COX11

Column: 41467_2025_65818_MOESM3_ESM.xlsx-Data_S9-Unnamed_1
Genes (590): MRS2, RPLP2, CTSB, PPIL1, NPRL3, CYBC1, NIPSNAP2, RTRAF, ATXN3, VRK1, TRIM65, CDC37L1, MAPT, BTN3A2, PIK3C3, EIF2AK1, HDDC2, TUBA1C, PTPRN2, KHNYN, VPS35L, NUDCD1, EIF2B3, TFB1M, CPT1C, MAPK12, USP34, TRMT61B, EPB41L5, ACAD11, ACADS, CERS5, POLI, TAMM41, FAAH, NT5DC3, NEK1, LRRC40, POLR2E, CAMLG, TTC19, PGM2, CRYBG3, FASTKD4, PLGRKT, SH3BGRL2, MADD, NIPSNAP3A, AASDH, KIAA0825, RAPGEF3, GOLGA3, PSMF1, COX6B1, RNASEL, PISD, SLC33A1, TTLL12, TMED5, SEC23B, RNF141, MRPL48, HNMT, EPDR1, PCDHA9, SDHA, IPO8, SERGEF, COQ3, NSF, PTGR2, GCDH, LSM6, PAK4, DDO, NUDT14, SARDH, TRAPPC2L, PDE4C, ELP3, DHTKD1, SARM1, HADHB, SLC12A1, HPR, UGGT2, SSH2, ING5, PBLD, ARFGEF2, MAP1S, GSTM4, POLR1A, FARSB, ITGAV, TRAF1, NOMO3, YES1, MFF, CZIB, DMAC2, GSDMD, GSTO1, KCTD21, KATNAL1, TRIP4, GLOD4, LONP1, SHISA4, PYGB, SFI1, DDT, PRPSAP2, POMGNT2, ASCC3, SNX19, RPS23, ETAA1, TRAPPC4, AKAP11, DPP7, EXOC4, GNA13, EXT2, ADHFE1, ACOT2, ADAM15, ANKRD26, PAAF1, RABGAP1, SCAPER, FAM3C, COL16A1, LONP2, NSUN4, NPC1, LCLAT1, PAG1, CDC42BPA, SUPT5H, NT5C2, SPAG7, D2HGDH, STAT6, ENGASE, ACOT11, FUCA2, GALNT16, POLR3D, PCDHA6, APIP, HLTF, GLDN, SGTB, ANXA5, CCDC137, HMBS, ATIC, YBX2, VWA5B2, NAXE, MICAL1, MRPL39, GLO1, MRPL18, ANAPC4, TXNRD2, ADPRH, C5, UCHL3, YIPF5, RPL8, PSAT1, EMC1, MAGI3, PCDHB8, SURF6, SPG7, RPS27L, ALDH5A1, PPP6C, ME1, SAMD9L, BTN2A1, CISD2, GTPBP10, EGFR, EPHX2, OAT, ABCB8, QSOX1, PSMC3, CPAP, CCDC171, RAB27B, ASL, VPS28, INPP5B, NFU1, ATP1B3, GUCY1A1, GFM1, FEM1A, IFT27, NUP107, PPTC7, LRPPRC, RIF1, TBC1D31, SEPTIN2, USP39, BLTP3A, GDI2, CD46, NTPCR, SUMF2, NAXD, HEBP1, CRLF3, FEZ2, FBLN7, VSTM2A, COQ5, RRN3, CLYBL, GSDME, ACAP2, MRPL21, FGF12, HPCAL4, ABHD11, TDP2, BORCS5, CMPK1, GBA2, NDUFS2, AKAP8, MUL1, TSPAN14, EARS2, L3HYPDH, MYO6, PDIA4, CRYZ, WASHC2C, CCDC90B, DBNL, BTBD1, VPS53, KRI1, GAA, YTHDC2, NUP88, PPM1F, ARFIP1, ABHD12, COQ7, MCM4, ACSF3, NQO2, AK5, USP8, BRWD1, HBS1L, MAGEF1, PDHB, PIGH, SFXN5, FAIM, MRPL23, UROS, AGMAT, GNB1L, FLT3, DGLUCY, PDF, WDR91, RCBTB1, CCDC66, CD151, KIF27, LACTB2, CYP4V2, MRPL10, NOL6, IQGAP1, C9orf72, CCDC40, MTPAP, SF3B2, FAH, GALM, CLTCL1, USP40, LRPAP1, MED17, PHYHD1, VPS39, PSRC1, TMEM165, RBBP5, HLCS, SLC25A27, PSMB1, PIGQ, IRF3, HNRNPA1L2, CCDC88B, GPNMB, CCDC170, PPID, TULP3, QRSL1, NMRAL1, SPRYD4, ACTR2, PPA1, SULT4A1, SIRPB1, MMAB, SAT2, CCDC122, SAP18, CNTNAP3B, ATAD3C, P2RX7, SIDT1, ENTPD3, HTATIP2, MISO1, MON1B, CPNE1, FBXL4, TTC27, NUDT6, CSGALNACT1, MRPS27, CAND2, FARP2, SNX7, RNF123, RARS1, CCT6B, BSPRY, MAN2C1, MYOM2, ABCC9, RPL13, NIT1, LACTB, THEM6, DNAH5, MRPS7, MYSM1, SCAP, GFM2, SERAC1, PCDHB10, ASNS, FASTKD5, ANKRD27, ABCC8, EXOG, ADCK1, COL6A1, MYO1D, H1-0, ASAP3, SESTD1, LMF1, TXNL4A, FBXO7, TST, OSBPL9, PCDHGA6, SLC4A1AP, FAM184A, TRPM2, GTPBP3, YEATS4, ISCU, ZDHHC2, BAIAP3, RCHY1, MMAA, MAP1LC3A, RPS9, SLC15A2, LYRM9, AP1M1, GUF1, ASAH1, SNX16, FPGT, ACOT1, ACADM, CAB39L, AP3B2, GFRA1, POGLUT1, MIPEP, NUP42, WASHC2A, TBC1D9B, ATP1A4, GNL3, PIK3CD, ANAPC5, FOCAD, LRRC20, IFNAR1, GCC2, CPSF1, FGGY, BBS9, OSTM1, NELFB, TATDN3, TPM2, ABCA8, ERAP1, NDUFAF1, CCDC25, WDSUB1, RUVBL2, LGI4, RPAIN, LSG1, RBL2, EOGT, PCDHA8, AP1S1, DNAJC27, PLCB3, PNPLA7, WDR41, EFR3A, PNMA8A, CCDC127, ZFYVE16, ANXA11, VWA8, COX7A2L, AGL, NDUFA10, MCM3AP, RMDN1, MLF1, NAAA, COMMD5, PCDHA10, DNPH1, MRPL1, TIMM44, CD200, USP13, EXOC3, INPP1, FLCN, TPMT, KHK, CDS2, COA1, MTHFR, MRTO4, IGFBP7, QTGAL, ELOB, PLA2G4C, DNAAF5, CFAP57, EIF2B2, TNKS2, FAM177A1, LYNX1, PPA2, OSCP1, JAKMIP3, TBCD, NARS2, TTC38, NAGA, FOXRED2, OSGEP, CHCHD2, MBLAC1, PYROXD1, RPL10A, YJU2, GSTP1, PMS2, FAM234B, MRPL43, IVD, LPIN2, ESD, RPL9, C1GALT1, STMN3, TCP11L1, PEAK1, TMEM70, PPIL2, SHMT1, PEPD, CAPG, CNTLN, BMS1, SPEF2, MRI1, DENND10, NUP85, POLR1E, PYROXD2, ANKRD65, NDUFS5, WFS1, CRAT, IQCB1, ECI2, UBXN6, IL18R1, CLIP2, AKR1C2, ACO1, AIFM2, LSS, GALC, HIBCH, MAPDA, PDCD5, SLC2A11, MCUR1, NLRP1, HYI, HSD17B12, PITRM1, DUS2, STX6, ARL8B, MYO15A, H1-2, GCFC2, SEC23IP, MRE11, MRPL35, HSDL1, DNA2, TYW5, ELAC2, CHD1L, HMGCLL1, GSTZ1, ARB2A, SPATA7, ECH1, MAP3K7, PSMG1, TIMM13, SCRN3, RNH1, SDHAF4, SLC30A9, SSR1, POLR2D, HEXD, BCHE, PRMT7, PLAAT3, MYORG, RHOT2, SLC25A26, SLC25A24, GPX1, PTPN14, MED30, ACOT4, RPS14, SLU7, HELB, PPP1R14B, CYP4F3, PLCE1, DEPTOR, DRC9, FAHD2B, SURF1, CNNM2, SH3GL2, STARD5

Column: 41467_2025_65818_MOESM3_ESM.xlsx-Data_S9-Unnamed_2
Genes (592): PPIL1, SLC30A9, MAGI3, IPO8, ABHD11, DGLUCY, OAT, CDC42BPA, SEC23IP, ARFIP1, ANKRD27, MYOM2, SH3GL2, CAND2, ME1, PCDHGA6, JAKMIP3, GUCY1A1, GPNMB, RUVBL2, QTGAL, PLA2G4C, CNNM2, VPS35L, RNH1, TPM2, ETAA1, CCDC127, USP8, TIMM44, NMRAL1, DPP7, HMGCLL1, LSM6, EIF2B2, CLIP2, ASNS, DNAJC27, CCDC66, MYORG, POMGNT2, GAA, MAPT, MCM3AP, RPS9, SSR1, GSTP1, CISD2, PMS2, ERAP1, HELB, MAP1LC3A, TULP3, HPCAL4, KIAA0825, ANAPC4, GPR179, ATXN3, H1-2, HBS1L, NDUFS2, ACADS, PPP6C, CRYZ, HTATIP2, MRTO4, FAHD2B, MRPL23, PIK3C3, UCHL3, GFRA1, ITGAV, YEATS4, GOLGA3, ADCK1, FAH, MTPAP, MED30, YBX2, NUDT6, FEZ2, CD151, FASTKD5, GSDMD, RBBP5, KIF27, TXNL4A, GCFC2, RPS27L, ABHD12, DNAAF5, USP13, NTPCR, STMN3, SGTB, NUDCD1, TMEM165, OSBPL9, SSH2, SLC25A24, HLTF, TAMM41, PAAF1, EMC1, COX6B1, SLC15A2, CSGALNACT1, LRPAP1, MMAB, ABCB8, IQGAP1, SURF6, TTC27, NPC1, LRPPRC, VPS39, SPG7, TMED5, DUS2, PPID, AASDH, TRPM2, GSDME, TBCD, OSGEP, PISD, ALDH5A1, PPP1R14B, NEK1, ZFYVE16, EPPK1, GNB1L, ENTPD3, UBXN6, ELP3, DRC9, CRAT, PDF, GUF1, SESTD1, ADAM15, ABCC8, HPR, CLYBL, NAXD, NIPSNAP3A, WASHC2C, INPP5B, TCP11L1, NSUN4, VWA5B2, GFM2, MRS2, TMEM70, PRMT7, PDIA4, PEPD, RBL2, ACOT1, LACTB2, FASTKD4, MYSM1, PRPSAP2, PLCB3, KHK, MRPL1, SFXN5, GLOD4, PSMC3, DHTKD1, TIMM13, FOCAD, NUP85, NUP88, RPS23, PLCE1, PLAAT3, ADHFE1, RCBTB1, PNMA8A, USP39, PTPRN2, CAB39L, TRIM65, EFR3A, EXOG, PSMF1, SERGEF, OSTM1, TRAF1, LONP2, YIPF5, COL6A1, SARM1, QRSL1, PDE4C, TTLL12, MRPL48, AK5, NUP107, SLC4A1AP, PAG1, SNX16, FAM234B, ASCC3, POLI, ACTR2, FAIM, RARS1, SCAPER, CD200, MRPL21, SAP18, ANKRD26, FEM1A, HSDL1, QSOX1, PSAT1, COL16A1, SYNRG, MRI1, TUBA1C, POGLUT1, CAPG, MRPS7, TRAPPC4, EXOC3, GCC2, SH3BGRL2, COQ5, RHOT2, TNKS2, MTHFR, SHISA4, FUCA2, ACOT11, PPTC7, PDHB, ENGASE, COA1, CHD1L, ANKRD65, BAIAP3, SF3B2, DNA2, NPRL3, RIF1, SLC12A1, MAP3K7, MAGEF1, GSTZ1, BORCS5, YJU2, NOL6, HLCS, ANXA5, LRRC40, MYO15A, CNTNAP3B, FARSB, FAAH, ADPRH, EXOC4, RPL10A, LGI4, VPS28, SIRPB1, CCDC171, DNAH5, NAXE, NLRP1, MICAL1, PEAK1, ATP1A4, TXNRD2, GNA13, STAT6, NDUFAF1, NIT1, SNX7, KHNYN, LACTB, HSD17B12, PPIL2, EPB41L5, ACADM, SARDH, ASAH1, CCDC40, TSPAN14, GBA2, MRPS27, MYO6, NSF, AIFM2, SAMD9L, SLU7, NUDT14, NAGA, CPT1C, AGL, NARS2, SULT4A1, NOMO3, PSRC1, PNPLA7, THEM6, GALC, YTHDC2, POLR2E, PAK4, CLTCL1, MRPL18, COQ7, FAM184A, HADHB, HMBS, YES1, GNL3, L3HYPDH, NQO2, LONP1, BTN2A1, PIGH, MCM4, CCDC88B, LYNX1, BRWD1, SLC25A26, SPEF2, PYROXD2, GTPBP10, LSS, UROS, CAMLG, ARB2A, RPS14, VRK1, PIGQ, DDT, RNF123, PPA1, SEC23B, COQ3, OSCP1, ASL, TPMT, DENND10, SPAG7, PBLD, CYP4F3, FPGT, APIP, CYP4V2, SCAP, RABGAP1, TRAPPC2L, PHYHD1, CRLF3, P2RX7, PCDHA6, D2HGDH, MAP1S, PYGB, INPP1, SERAC1, CPSF1, GALNT16, GTPBP3, PGM2, C1GALT1, DBNL, NDUFS5, HNMT, AP1M1, FBLN7, PTGR2, PLGRKT, POLR3D, TBC1D9B, GCDH, LPIN2, MAPDA, FAM3C, CCDC170, TYW5, PIK3CD, SURF1, RAPGEF3, IRF3, HYI, STARD5, RNF141, BTBD1, CMPK1, SIDT1, POLR1A, PITRM1, RMDN1, CCDC122, NELFB, SLC2A11, MFF, TBC1D31, AGMAT, MISO1, VPS53, TRMT61B, LYRM9, MAPK12, NAAA, ZDHHC2, RPLP2, CCDC25, RPL9, EIF2B3, SLC25A27, IFT27, CHCHD2, UGGT2, RNASEL, AKR1C2, HNRNPA1L2, CNTLN, CAST, ARL8B, EOGT, EARS2, BLTP3A, TATDN3, ELOB, CCDC90B, MRPL43, ARFGEF2, TST, MED17, DDO, WDR91, SFI1, ANAPC5, IQCB1, PSMB1, GSTO1, BMS1, NDUFA10, MIPEP, GLO1, SAT2, CCDC137, HDDC2, CDS2, RCHY1, MLF1, ASAP3, MRPL39, SNX19, ING5, AP3B2, ABCC9, SPATA7, VSTM2A, AKAP8, RPL8, TRIP4, SDHAF4, MRPL35, EPHX2, ACSF3, WFS1, RTRAF, POLR2D, SHMT1, GFM1, RPAIN, SUMF2, PCDHA10, ATAD3C, EGFR, WDR41, RRN3, NUP42, RAB27B, ACAP2, FGF12, ECI2, MADD, CTSB, ATP1B3, CD46, ECH1, LRRC20, ELAC2, WDSUB1, PDCD5, NT5DC3, ACOT2, LSG1, CPNE1, FLCN, H1-0, GPX1, TTC19, MRPL10, PCDHA8, SDHA, ATIC, SLC33A1, EXT2, NFU1, BTN3A2, DMAC2, HEXD, EIF2AK1, SPRYD4, HIBCH, ISCU, PCDHA9, TTC38, BCHE, PTPN14, CRYBG3, SUPT5H, FAM177A1, PPA2, FOXRED2, BBS9, KRI1, ACO1, EPDR1, TDP2, CPAP, MCUR1, KATNAL1, TFB1M, IL18R1, PSMG1, LMF1, IGFBP7, GALM, AP1S1, IFNAR1, FBXO7, CDC37L1, DNPH1, ESD, AKAP11, MBLAC1, C9orf72, NT5C2, BSPRY, STX6, C5, MYO1D, COMMD5, DEPTOR, USP34, SCRN3, PCDHB10, NIPSNAP2, ABCA8, CFAP57, USP40, POLR1E, COX7A2L, MAN2C1, CZIB, LCLAT1, IVD, CCT6B, FBXL4, FGGY, GSTM4, VWA8, CYBC1, MRE11, PYROXD1, GLDN, FARP2, MMAA, PCDHB8, ANXA11, MUL1, ACOT4, PPM1F, FLT3, HEBP1, CERS5, MON1B, RPL13, GDI2, KCTD21, ACAD11

Column: 41467_2025_65818_MOESM3_ESM.xlsx-Data_S10-Unnamed_1; 41467_2025_65818_MOESM3_ESM.xlsx-Data_S10-Unnamed_2
Genes (25): P2RX7, DNPH1, MAPT, PPTC7, PCDHA8, RCBTB1, CTSB, MED30, IRF3, DNAAF5, SLC25A24, GNL3, NSF, FARP2, VWA5B2, PCDHA9, CD46, SERGEF, CERS5, RNF141, PDF, MCM3AP, CZIB, UGGT2, PCDHB8

Column: 41467_2025_65818_MOESM3_ESM.xlsx-Data_S11-Data_S11_SCZ_risk_genes_identified_by_S-PrediXcan_using_transcript_expression_data_with_FDR_0_05
Genes (194): PPIP5K1, NUP88, CD46, BTN3A2, PCDHGC3, GSTO1, RIN1, NALCN, ANKRD27, HIP1R, DNAJA4, POLR1E, NCKIPSD, ATP5IF1, MAPK3, RCBTB1, PRMT7, LYNX1, MED30, TMOD3, TMEM245, PACSIN3, PDLIM7, S100B, MAPT, SPECC1, ETAA1, HYI, TRANK1, TLCD4, NISCH, PCDHA8, EXT2, GPATCH11, JAKMIP2, FAM114A2, DCLK3, PPP4C, PCDHA7, TRIM37, MPI, TIPE3, ABCC8, TDP2, USP48, VPS26B, NPLOC4, CCDC6, TKT, PC, LYSMD1, BRD3, ZMAT2, BAG4, MGRN1, MAN2A1, SLC25A12, SAR1B, DARS2, LRP8, GOPC, UBXN2B, TOM1L2, NEK4, CACNB3, KIFBP, UBA6, CLEC2L, PPP3CC, TENM4, PGGT1B, SLC35F6, SLC4A1AP, SF3B1, FARP2, TCF20, MAEA, CDIP1, WAC, GOSR1, RASA3, SYT5, SLC25A27, PPP2R5B, PTPA, XPNPEP3, PRPSAP2, NIPSNAP1, NDUFAF2, RABGAP1L, CENPE, WIPF3, VPS37B, SPIRE2, SACK1H, ALMS1, CCDC117, CHUK, KIF20B, RNF123, BTBD1, KHK, CPT1C, ACTR1B, CPNE7, PGAM5, STK4, PCDHA12, HARS1, HPS6, ELP1, CKMT1B, CNNM2, PDF, DIP2B, NSF, CBLN1, SEPTIN3, PPP3R1, RPL13, THOC5, BTN3A3, VPS9D1, MFHAS1, HMGB1, GMIP, IRF3, LIN7B, RBM6, LRFN5, MRPL48, CUL9, GNL3, DPYSL5, MVK, SLC12A9, YWHAB, RPGRIP1L, APC2, EDEM3, KCNN3, SLC25A24, SNX19, ACADVL, MTMR2, ANO5, FABP7, ADGRA1, TUBGCP4, SPATS2L, CELSR3, ENDOG, RBBP5, TYW5, ECI2, OLA1, SNX32, MINDY1, L3HYPDH, CERS5, NADK, GATAD2A, TBL1XR1, MED8, MRPL18, INA, N4BP3, AP3B2, MAPDA, GDA, KCTD21, PCDHA3, ABL2, ELAC2, APOBR, TTC14, RAB5A, CISD2, GIGYF1, NT5DC2, IDH3B, P4HTM, PPIL2, RPL12, RLBP1, GABRB1, SDHAF4, NUCB2, DDHD2, EEFSEC, NAGA, COX11, NSUN2, CRAT

Column: 41467_2025_65818_MOESM3_ESM.xlsx-Data_S11-Unnamed_1
Genes (197): ACTR1B, PDLIM7, MAN2A1, MTMR2, GPATCH11, EXT2, HIP1R, WAC, TMEM245, SLC25A27, N4BP3, RIN1, NAGA, HPS6, CRAT, SLC4A1AP, TRANK1, NDUFAF2, EEFSEC, HMGB1, PPIL2, GSTO1, KIFBP, SDHAF4, MAPDA, IDH3B, TCF20, RLBP1, NUCB2, COX11, PPP3R1, GOPC, SEPTIN3, ABL2, NSUN2, RBM6, CD46, DCLK3, TBL1XR1, MRPL48, NCKIPSD, SAR1B, SNX32, OLA1, MFHAS1, GIGYF1, NSF, TMOD3, XPNPEP3, ABCC8, DIP2B, GMIP, RPGRIP1L, LIN7B, MAPT, PPP4C, PPIP5K1, MED8, DARS2, SNX19, IRF3, PRPSAP2, MRPL18, MPI, NIPSNAP1, HYI, NEK4, APOBR, ETAA1, RPL13, TYW5, PCDHGC3, GOSR1, LRFN5, TIPE3, MAPK3, PGAM5, MAEA, PCDHA8, YWHAB, TRIM37, USP48, MGRN1, CELSR3, PDF, SLC12A9, BRD3, RBBP5, SPECC1, CKMT1B, DDHD2, ECI2, BTBD1, VPS9D1, RAB5A, PAK6, L3HYPDH, VPS37B, SACK1H, JAKMIP2, APC2, S100B, NALCN, CENPE, SPIRE2, CHUK, CDIP1, EDEM3, ALMS1, PACSIN3, LYNX1, TKT, KIF20B, PCDHA7, RPL12, PRMT7, CLEC2L, BAG4, SLC25A24, UBXN2B, CCDC117, TENM4, FAM114A2, TBC1D7, ELP1, PTPA, DNAJA4, SF3B1, P4HTM, ELAC2, ADGRA1, DPYSL5, VPS26B, DHRS11, CERS5, GNL3, AP3B2, NPLOC4, FARP2, NISCH, BTN3A3, KHK, NADK, POLR1E, CPNE7, CUL9, RNF123, THOC5, FABP7, CNNM2, ACADVL, TLCD4, CACNB3, SLC35F6, PC, GDA, RABGAP1L, MVK, ANO5, CISD2, SYT5, RASA3, HARS1, SPATS2L, PCDHA12, TUBGCP4, CCDC6, GABRB1, PPP2R5B, TOM1L2, RCBTB1, PCDHA3, ANKRD27, NT5DC2, BTN3A2, UBA6, ZMAT2, MED30, ENDOG, KCTD21, TDP2, CBLN1, LRP8, INA, PPP3CC, ATP5IF1, GATAD2A, MINDY1, WIPF3, SLC25A12, CPT1C, TTC14, LYSMD1, STK4, NUP88, PGGT1B, KCNN3

Column: 41467_2025_65818_MOESM3_ESM.xlsx-Data_S12-Data_S12_SCZ_risk_genes_identified_by_S-PrediXcan_using_ribosome_occupancy_level_data_with_FDR_0_05
Genes (101): VASN, ME1, SPIRE2, DARS2, NAGA, CNNM2, NDUFA2, NIPSNAP1, CPNE7, RASA1, SLC25A24, ARMC10, PAAF1, IDH3B, EIF3E, MCM3AP, ARHGAP1, UBXN2B, YWHAB, GSDME, PCDHA8, FARP2, PSMG1, PCDHA9, PCDHGC3, MRPS7, SLC35F6, UGGT2, RAB21, CDC42BPA, TRIP4, SNX19, PTPRJ, DNAJA4, ANKRD27, PPP4C, ELAPOR2, NIPSNAP2, ATP1A4, GRM4, DNAAF9, ELAC2, KHK, CERS5, FAM221A, MAPDA, MED30, UROS, PPIL2, THEM6, PLCXD3, KCTD21, SCRN3, TRAPPC2L, BTN3A2, EPB41L2, ELP2, IRF3, HYI, NT5DC2, RCHY1, MAPK3, CENPE, TDP2, PCCB, BTN2A1, PCDHA7, SPATS2L, NDUFS5, RNF181, CCDC122, RPL13, GLT8D1, MANBA, ENDOG, TMEM245, KIAA1549, PRKG1, PPP3CC, TUBGCP4, PDF, RLBP1, DPYSL5, EIF2B4, BHMT, MRPL48, GMIP, GNL3, DNPH1, CRAT, SNX32, CCDC92, NEK4, NUP88, AP2M1, TYW5, ZDHHC5, INA, CPT1C, PTPA, TOM1L2

Column: 41467_2025_65818_MOESM3_ESM.xlsx-Data_S12-Unnamed_1
Genes (103): PDF, YWHAB, TRIP4, VASN, PSMG1, ANKRD27, IRF3, HYI, MED30, BTN3A2, TDP2, PCDHA8, PPIL2, NDUFA2, PRKG1, GMIP, FARP2, H2BC3, SLC25A24, ARMC10, CENPE, PPP3CC, SPATS2L, RASA1, INA, FAM221A, SNX32, MAPDA, EPB41L2, RPL13, BTN2A1, AP2M1, KCTD21, KHK, MAPK3, MCM3AP, ATP1A4, RCHY1, EIF2B4, IDH3B, SCRN3, GSDME, PTPA, CDC42BPA, DARS2, ENDOG, TRAPPC2L, PLCXD3, DNAJA4, NIPSNAP2, NUP88, PCDHA7, PCDHGC3, NAGA, NEK4, RAB21, CPT1C, UBXN2B, ZDHHC5, DNPH1, PTPRJ, PPP4C, RLBP1, CERS5, CPNE7, MRPS7, DNAAF9, DHRS11, TUBGCP4, CNNM2, MRPL48, BHMT, GLT8D1, SPIRE2, TMEM245, NT5DC2, SLC35F6, KIAA1549, RNF181, GNL3, GRM4, CCDC92, TYW5, ELP2, NIPSNAP1, THEM6, PCCB, MANBA, ELAC2, DPYSL5, UGGT2, ME1, ELAPOR2, EIF3E, ARHGAP1, CRAT, NDUFS5, UROS, TOM1L2, PCDHA9, SNX19, CCDC122, PAAF1

Column: 41467_2025_65818_MOESM3_ESM.xlsx-Data_S13-Data_S13_SCZ_risk_genes_identified_by_S-PrediXcan_using_protein_expression_data_with_FDR_0_05; 41467_2025_65818_MOESM3_ESM.xlsx-Data_S13-Unnamed_1
Genes (59): WIPF3, GNB1L, PTPA, TBC1D10A, ALDH3A2, HIP1R, QTMAN, SLAIN1, SNX32, CNNM2, SERGEF, SYT1, PCDHA5, NT5C2, DMXL2, NIPSNAP1, SLC60A1, RABEP1, TKT, MMAB, SORCS3, BTN2A1, DPCD, NSF, DDB2, NEK4, FAM221A, SLC25A24, COX11, STAT6, CERT1, PDF, TOM1L2, CFL1, DHX30, KIFBP, GOPC, ELP1, HSD17B4, ACY3, CAMKK2, TMEM245, DNAJC11, NUDT2, RNH1, ABCB9, ACTR1B, KHK, ATG7, RBM4, DARS2, PGM2, CBR3, CA14, NCK1, ADAM10, PGM3, DBNDD1, SCRN3

Column: 41467_2025_65818_MOESM3_ESM.xlsx-Data_S14-Data_S14_Prior_report_of_the_SCZ_risk_genes_identified_in_the_current_study; 41467_2025_65818_MOESM3_ESM.xlsx-Data_S15-Unnamed_1; 41467_2025_65818_MOESM3_ESM.xlsx-Data_S15-Unnamed_2; 41467_2025_65818_MOESM3_ESM.xlsx-Data_S16-Unnamed_1; 41467_2025_65818_MOESM3_ESM.xlsx-Data_S16-Unnamed_2
Genes (74): TKT, PACSIN3, CISD2, PCDHA7, SNX32, COX11, GOPC, CDIP1, DPYSL5, IRF3, DPCD, GMIP, UGGT2, ARHGAP1, SPIRE2, ACTR1B, KCNN3, MAPK3, PCDHA3, ANKRD27, RBM6, GNL3, RPL12, PCDHA8, NCK1, NT5C2, CNNM2, NAGA, ZDHHC5, BTN3A2, PCDHA12, GLT8D1, SNX19, BTN2A1, MED8, NDUFAF2, HIP1R, CKMT1B, TYW5, MAPT, CUL9, BAG4, ADAM10, TTC14, DARS2, PPP3R1, NDUFA2, PPP4C, ZMAT2, NSF, FAM221A, NISCH, NEK4, SPATS2L, TUBGCP4, KHK, TOM1L2, EEFSEC, YWHAB, RIN1, BTN3A3, PDF, CPNE7, ELP1, ALMS1, SF3B1, ACADVL, GATAD2A, FAM114A2, SPECC1, ELAC2, NT5DC2, PCCB, PPIP5K1

Column: 41467_2025_65818_MOESM3_ESM.xlsx-Data_S17-Data_S17_One-sample_MR_for_replicated_SCZ_risk_genes_for_each_omics; 41467_2025_65818_MOESM3_ESM.xlsx-Data_S17-Unnamed_1
Genes (53): TYW5, PCDHA7, DPYSL5, SNX32, ELAC2, YWHAB, CISD2, EEFSEC, FAM221A, SPECC1, RIN1, TOM1L2, SPIRE2, NAGA, CKMT1B, NDUFAF2, TKT, SNX19, DPCD, CUL9, NT5C2, GOPC, NDUFA2, CPNE7, GATAD2A, PCDHA8, ARHGAP1, IRF3, KCNN3, PCCB, ZDHHC5, BTN2A1, SF3B1, MAPK3, KHK, ACADVL, NCK1, CNNM2, PPIP5K1, GNL3, ADAM10, PACSIN3, NEK4, TTC14, PDF, RPL12, ANKRD27, BTN3A2, DARS2, NSF, BAG4, ALMS1, HIP1R
